Paper: PMC10948545
Gene lists read by software from the paper's tables and supplementary files (Rummagene). Names were converted to human gene symbols, whatever the organism studied; row order is not kept.

Column: 428_2023_3700_MOESM1_ESM.xlsx-Mutations-Target_name
Genes (16): MET, FH, SDHA, TP53, TSC1, PBRM1, CDKN2A, BAP1, SMARCB1, BRAF, TSC2, VHL, KRAS, PTEN, SETD2, SDHB
